Paper: PMC12901952
Source: Rummagene, which extracts columns of genes from supplementary tables. Genes are given as human symbols even where the study used another organism, and not in the table's order.

Column: EXCLI-25-150-s-002.xlsx-A-Gene_Symbol
Genes (85): IRF9, SLC6A9, TMEM252, NFKBID, BCL6, TMEM140, PDE3A, ZNF488, FMO1, PSMB9, HERPUD1, EDA, STAC, TAS2R4, PYGM, BDKRB1, CHAC1, KCNC4, MYRFL, DTX3L, RGS2, SPTBN5, TAMALIN, ZNF385A, ETS2, MYL4, TM4SF20, NFKBIA, TPP1, TRAF1, UBQLNL, ZNFX1, NOCT, NLRP10, EIF2AK2, SAMD9, EGR1, TBX2, MDGA1, BIRC3, SLC25A25, TLDC2, IFI16, DLL4, CRELD2, NEDD9, MAMLD1, IFI35, PLAUR, SAMD9L, RTL8B, COX8C, SAMHD1, UTP14C, HELZ2, IKZF4, PARP14, IRF1, DNAH3, PMAIP1, KCNC1, RND1, TNFAIP6, S1PR1, SNURF, PYURF, DDIT3, FAM43A, TAFA3, DUSP4, SYTL3, CSF1, DMGDH, SH2B3, NIM1K, SP100, SPTSSB, DDR2, MFSD2A, GIMAP7, TRANK1, GARIN4, FAM222B, TMEM269, NEURL3

Column: EXCLI-25-150-s-002.xlsx-B-Gene_Symbol
Genes (1688): LGALS2, ARHGEF39, PAK1IP1, MAB21L3, PIK3IP1, C5, GP2, TSC22D1, SLC25A42, WSB2, FZD2, PTRH2, HSD17B1, DRP2, CPN2, MEGF10, OGDHL, NAV3, RTBDN, GLS2, RETSAT, LLGL2, FUBP1, RASSF4, CCDC24, RASEF, TPX2, SIGIRR, PKD1L2, ABCC1, BEGAIN, RRS1, TMED6, DRC3, NEB, ROBO2, TMEM220, KLF5, CDH26, PTPRH, CCDC9B, HOXD4, TET1, TENM3, RORA, RFX1, GP5, GFPT2, ASAP3, LIPC, AGT, NCLN, ADGRF1, TFPI, GPRIN1, PRC1, ITGAX, SLC26A7, ITGA8, NOL4, CHRNB2, TUBA1C, SLC13A3, GPR15, CCDC78, VARS1, CMYA5, SEMA6C, PDZK1IP1, MCM10, BST1, P4HA2, ATAD3A, CERKL, CLEC11A, ARHGEF19, HMBS, ITGB2, LRRK2, CILP2, CSGALNACT1, H2BC26, UBASH3B, COL4A1, DNAH7, GALM, AP3M2, EFCAB6, RPL22L1, TBC1D30, TACC1, NUDT16, KIF12, PAQR3, RELT, CFAP206, MAGEA11, PUS1, TRPM6, ELF3, MEAK7, TMEM101, SLC22A11, SPOCK1, IQCK, ME1, H1-3, TPMT, MCM4, PPID, ATP8B1, ANO3, PCARE, SLC17A3, CTSL, SULT1E1, F8, AXIN2, TMEM116, KIF21A, SPATA1, STARD8, ANO5, TEF, GDF1, DEPDC1B, SMIM3, CYP4F11, CA11, LGI2, BOLA2B, LRRC59, HOXA4, LRRTM2, HUS1, ODAD3, MMP7, HIRIP3, ASAH1, TESMIN, BRINP1, ACTN1, PCP2, VAV1, ADAM23, CREBRF, PID1, ECM1, YPEL3, MYO15B, ZNF235, QSOX1, FAM187A, STIP1, BMP4, KIZ, MRPL12, RECK, AEBP1, CAMK2D, KLHL24, CENPM, MYOF, GTPBP4, TMEM151B, CNTD1, SLIT1, STK17A, IFT70A, VEPH1, PPP2R3B, MELK, TOMM40, MAD2L1, RNF212, MTUS2, RSAD1, S100A2, PPA1, PCLAF, NRP1, RACGAP1, SPP1, CCDC81, POLA2, SLC25A15, S100A5, LZTS1, ACSM2B, GNGT2, TCEA2, PCYOX1, GDF7, ANGPTL8, CENPE, HNF1A, TSPAN33, CEP126, LMO7, PODXL, NAT10, PATJ, FABP5, UBE2S, HMGN3, GTSE1, ARHGEF33, SLC67A1, STAT1, ARHGAP27, HELLS, FGF7, BIRC5, DZANK1, NRP2, PAPLN, STOM, MST1, OTUD1, GDPD3, HSD17B11, CFAP70, DEPP1, SLC2A11, FBXO2, NUF2, PROB1, ITGAV, PUSL1, LIPT2, MCTP1, ACSS3, NATD1, LRRC56, TIPIN, MFAP3L, ZNF385B, MTERF2, GEMIN6, NDRG1, SIGLEC15, CLSTN2, EPB41L4B, GRWD1, NAT8, METTL9, RPF2, EDIL3, RNASE10, OIP5, PKDCC, FER1L6, SLC17A9, UPK1B, TEDC2, ABAT, ERICH6, UAP1, MYBPC2, DYNLRB2, PIGN, PHF7, REP15, RASL10A, RSPH9, ZNF367, HEXB, KCND1, ABCC6, EPDR1, HOXC5, CMTM8, LAMA1, NOP58, SCPEP1, LRR1, PDE1B, KIF5C, EVA1B, TNFRSF25, FSTL5, KIF11, TLL1, PARD6B, MGAT4A, JPH1, NOC3L, URB2, CKLF, MME, ANKS1B, RITA1, STON2, PANX2, ADGRB3, DHDH, DDC, ERAP1, RUMY1, H2AC17, MYOZ1, RIPOR3, PPARG, UNC13D, SLC2A13, ENOSF1, USB1, CEP55, GPIHBP1, NPNT, THRB, PTTG1, ASPM, DHFR2, JADE2, PKMYT1, CCNA2, STAC2, PLAT, MYOM3, NEDD4, KRT28, HSPD1, CDCA8, MRS2, AREG, LAT2, STPG1, SUMF1, KIF20A, FTH1, OTOP2, SAMD11, ARHGDIA, SLC2A3, HCLS1, PRUNE2, ZFAND2A, ZFP14, PPM1L, LRRC7, SHF, NRG4, HPRT1, EHD4, USH1C, ELL2, TFAP2C, PMEL, CENPN, DPH2, COL9A1, DBF4, LSMEM1, GPR161, KRT3, TTC21A, ZNF596, MCCC1, COL4A5, RDM1, PCF11, NUDT6, NCAPD2, LRRC75A, RFC4, TSPAN8, SIX5, RNF150, NOP2, MYLK, EPHA2, CDH6, DUSP14, GALNT17, GPR146, DLEC1, METTL26, SERGEF, ELAPOR2, TRMT61A, THBS1, PFAS, SOCS3, ANXA1, SPAG8, TCP11L2, IL7, FMN1, DEPTOR, ACSM3, RIMS4, KCNH3, ZNF571, UCHL3, TRIB2, ZNRF3, WDR93, DNHD1, GSDMD, DNAJB13, SEMA3B, IQCH, MCM7, BCAM, NOC4L, DEPDC1, MAB21L4, LAMB2, TEX9, KLC3, PDE1A, ITM2B, GPATCH4, HIVEP3, ALDH6A1, STUM, TIMP2, IFT140, CLSPN, NRTN, TENM1, PWWP3B, SMTNL2, SNAI3, GAR1, MAP2K3, OTOF, TICRR, SPC25, SPATS2L, SCN3B, LPCAT2, AK7, CCN1, SPEF2, CLEC19A, BEND5, MYO16, HPCAL4, CLMN, IFRD2, DNMT1, DSC2, SRXN1, SLC25A27, CENPI, ESPL1, ITPKB, NKX3-2, FAM216A, CIMAP3, TGFBI, ZNRD2, GPC6, GPRC5A, GAB3, GPLD1, SLC6A12, GPR155, RIPK4, YPEL1, TCTN1, UBL3, CSTF2, DOCK2, SERPINA4, GPNMB, LRG1, FGFR3, SLC2A12, OTUB2, SMPD3, RASL11A, TTC16, DPYSL3, CASP10, ACOT11, PRDX2, FOXM1, PBK, PHLDA1, RAD51C, SLCO2A1, TACC3, PRKAG2, ADAMTS9, SPATA6, LEPROT, PLIN2, FOXD1, WARS2, PDE2A, SMC4, CNPY4, ZNF699, ROBO1, DDX39A, THBS3, SECTM1, DPF1, CCDC158, LTK, EXOC3L4, PAIP2B, TMEM200B, RDH10, HS3ST3A1, UHRF1, KPNA2, PCSK4, BSCL2, HSPA8, PLK2, NPY1R, MAP4K1, SF3B4, RGS9, ECE1, FAM240B, HFE, PEA15, PSD, ACOX2, TTC39A, SYT8, PPP1R42, PYGL, NR4A1, MGLL, CENPH, SPATA7, EPB41L4A, ENPP5, ASPHD1, CDKN3, NXPH3, MYBBP1A, DPEP1, RIN2, PRDX1, COL9A3, HEY1, SPEF1, ADRB2, ALDH2, ZNF524, OS9, KIAA0408, CFI, MIOX, CDC6, CCDC7, TLR5, GRB14, AP1M2, NAA15, FHL1, KNSTRN, SEMA3F, CLIC5, RASSF8, NUP205, NUDC, HRCT1, SHROOM4, KANSL1L, CENPA, CYBRD1, CCN5, MDC1, PRR5L, MINDY1, JAG1, SLC34A1, DEFB1, PXK, CRB2, MDH2, MAP1B, FAM227B, ZNF345, ZPLD1, SLC10A2, ADD3, SCN9A, LRIG1, SHCBP1, CENPL, PLEKHG6, ALKBH8, CYSLTR2, NR4A2, APOE, NEURL2, HSD17B14, TRIM29, LRRC74B, RPS6KA6, SHANK2, F2RL2, ZC3H12B, NMRK1, PLPP3, LIPH, ALOXE3, CFAP43, TSHZ1, CENPU, HCFC1, TRIP13, KBTBD11, CCDC160, TLE6, CDC42BPG, PTGFR, VWA5B2, HECW2, HSD11B1L, SLC17A2, PRSS35, NECAB1, PYDC2, RAD51, EPHB3, MPHOSPH6, DNAJB1, SACK1D, TRABD2B, CDCA5, STK17B, FAM161B, CHRD, HPN, DNAAF4, CLDN2, AURKA, TMEM92, RBM11, BCAS1, CD82, MAPK13, PARD3B, CADPS2, CCN2, SYBU, CCDC107, RUNX1, CFAP54, ITGB6, PAX9, CENPW, LRATD1, H2AC16, IL15, PRR12, PTH1R, SLC3A1, ANKMY1, HSPH1, NKAIN1, GARS1, SMO, EIF5A, RAD23A, TMEM117, KIFC2, PDE12, TMEM207, GAL3ST1, LRRC75B, BOLA3, NTN4, SLFNL1, SENP8, TSPAN1, BYSL, CMSS1, SLC44A5, LACTB, TRIM58, TFDP2, MET, ZSCAN30, PLXND1, ESRRG, CALCOCO1, ATP6AP2, CD83, EPHX1, ABCC11, PRPS2, ACSM5, TMEM86A, CFB, ZCCHC12, MAF, CCSER1, BATF2, ALYREF, TCOF1, HPS5, MAPRE3, DDIAS, YPEL2, LIPA, TMEM191C, SLC19A1, ENKUR, DTX4, SRPX2, EID3, AMY2A, KCTD16, ACTB, ZNF428, NOXO1, EFHC1, DNAI7, LEMD1, HES7, TXNDC17, HIP1, TRPM3, RERG, PRAP1, VAV3, LPAR5, FRMD5, MKRN2OS, MAP3K6, TMEM234, FOXN4, GYG2, XRCC2, SLC22A4, SORD, SLC20A1, CALML4, GRIN2B, NCAPH, INPP1, TAF1D, PCOLCE2, TNNI2, PYROXD2, COL15A1, SLC6A16, EFNB2, SPNS2, EMID1, VWA5A, DDX21, TMEM59, CCND1, SF3A2, PTGIS, IMPDH1, KLHDC9, SERPINE2, JAK3, DMRT1, ADGRF5, TCTN2, SCRN2, TMEM72, SGO1, FKBP9, PTAFR, PCMTD1, BAIAP3, EPCAM, LCN2, HES2, DOK4, PPP1R3E, NLRC5, DNAJA1, WNK4, FBXO15, DACH1, CDT1, PCK1, CNNM2, CFD, ZBTB46, CD99L2, PGAP3, ASDURF, NFIX, A4GALT, BHLHA15, DTL, CARD9, KIF2C, BCL9, PLPP1, CCDC40, CREB5, ASGR1, C1RL, MAP2K6, USP36, DRC2, CHAF1A, BMP6, DCLK2, HECW1, MDH1B, CA2, AZGP1, FXYD2, LMNTD2, UNC93B1, PDSS1, RASSF9, SLC16A6, BUB1B, NR2F2, HEXIM2, ZNF593, SPNS3, VCAN, KBTBD8, DCDC2, TMEM40, PLA2R1, RAB26, PPIF, CDCA7, FKBP5, DAZAP1, BUB1, ABL2, TOMM5, STARD10, BCL9L, PLCD4, CKAP2, TJP3, DRC1, NKPD1, FAM124A, KIF14, POFUT4, CCDC181, WDR31, PTCHD1, VEGFC, FIBCD1, ZSCAN31, LHFPL5, ARC, ALB, MKI67, RUNDC3A, MAK, ALPK3, DPYD, FA2H, CTPS1, H2BC17, DLC1, NIPSNAP1, LRRC31, RDH5, AURKB, ALPL, CYS1, DLG2, WDR4, PPP1R1A, SPRY1, IQUB, SLC25A30, ADAMTS13, TAGLN, NME5, PIP5KL1, PABPC5, AP4M1, H1-1, ERBB4, ANXA9, ZNF444, N4BP2L1, KAZALD1, TAP1, VILL, MYBL1, CCDC74B, CASR, CCDC18, FOXJ1, ACAT1, PLA2G12A, NAT16, PRRC2A, GABBR2, BTBD2, CCDC13, NR2F6, CD52, SLC28A1, FABP3, MSANTD1, PLIN4, EXO1, CCT4, MISP3, FZD4, AP5B1, SCD5, SEMA3A, RIOK1, LPAR1, XRRA1, TCF24, TCP1, COL4A4, AGAP2, COL18A1, IGSF23, ALDH4A1, KCND2, SPTLC3, CCNB1, LCT, PAPPA2, STAB2, GNRH1, HSPA4, NKRF, PDE7B, TPM2, ZNF436, PKD2, PARD6G, CDCA2, MYOM2, ANKRD22, CAPN3, TMEM121, ALKAL1, HOXD3, FANK1, WFDC3, RUFY3, RAD51AP1, CRY2, OPLAH, MUC20, PTGES3L, WDHD1, TANC2, RAB17, RAB9B, FOXO1, NUCB1, NCAPG, SSTR2, DOCK4, LRRC10B, MND1, PAQR7, NUCLEOLIN, UPP1, INAFM1, CACNA1H, HAGHL, TTYH2, XKR4, CDCA3, PAH, CDKN2D, TNFRSF14, FBLIM1, RALGPS1, B3GALT4, FKBP4, IRX3, DZIP1, RRP1B, VLDLR, DHX37, DIAPH3, SAMD15, ZNF391, VWA1, SYCP2, PADI1, RAD54B, NT5M, PFDN2, PXMP2, MLLT11, MORN5, KCNJ16, COL4A3, KCNMB2, RAPH1, ING4, DCAF11, RGS20, KCNN1, GNS, KNL1, LAMB1, RASSF2, TMIGD1, ZNF223, SOS2, BMP2, CDC42EP1, PIMREG, JAKMIP1, CCDC69, ECHDC3, CXXC5, PKHD1, MTCL2, CORO1C, TLCD4, PLXNB2, ASF1B, EPHA7, IL17D, RGCC, PURG, ATP5MC1, HSPB1, KIF3C, MYCN, NUDT15, CRISPLD2, TMEM91, NPFF, F11R, TNFRSF19, HOGA1, KLC4, SVEP1, CADM4, ZFAND4, EFNB1, COL4A2, USP43, SORCS3, COL8A1, FOLR1, MEFV, UNC80, RRP9, C1R, AK9, SYT1, SUSD5, SHBG, POC1A, SH3YL1, HASPIN, CCDC159, TEX14, CALR3, IL33, PALM2AKAP2, RANGAP1, PLXDC2, POLR3K, HBQ1, CCDC38, DNM1, CAPN12, SLC25A34, NLGN1, CCDC85A, SMIM10L2A, FANCB, VGF, NOVA1, ZNF292, ABCG2, ALDH1A2, NUMBL, CCNB2, NUSAP1, SIDT2, LGR4, PHACTR1, ERICH2, CYP2R1, COL24A1, SESTD1, UBE2C, OLFML2B, POLQ, CPA4, ASMTL, ADM, POLR1G, SYTL2, SLC29A3, CFAP69, LDHD, TMEM145, EIF5B, BAG1, SFTA2, CD44, LTBP1, FAM171A2, ANXA4, KLRG2, MYL3, SLC37A2, NOLC1, ADGRB2, ZNF75D, SPHK2, PIF1, PPP1R36, HESX1, EBF3, HDAC11, WNT3, ZNF514, NUFIP1, TUBB, PLEKHG7, TMC6, CFAP91, EXD3, INKA2, CDS1, LOXL2, NUP160, NLN, GRAMD1B, EAF2, EPHX2, SFRP4, RNASET2, FABP4, TPRN, TGFBR3, RNF151, HHLA2, SGK1, CHRM4, CTSC, TUBB4A, ZWILCH, CASKIN1, BLNK, TMEM130, SKA3, ACYP2, RECQL4, HAUS7, PPP2R1B, CDC45, UCK2, FRY, THBS4, DNAAF6, MOB4, ITGB8, HES4, LRRC15, MATN1, SPRY4, CFAP65, CHORDC1, ACP5, AHSA1, ESCO2, ARSB, CELSR2, TUBG2, ARHGEF16, CASTOR1, ATP4A, ITIH5, TM7SF2, ABCA5, SLC7A7, NT5C1A, FRAT1, SPATA17, SOX6, VPS37D, MYBL2, FCHO1, CADM2, ZNF582, RNF170, LAMB4, GRIP1, MAK16, IL11, HAVCR2, BIRC7, DLG4, SLC23A2, MAP3K1, KDM6B, TXNDC16, BBS12, RNF133, SPOCK3, DNAAF19, PDGFD, PLAC8L1, CDH16, SNTN, KNDC1, LRRC23, KAZN, GNL2, PDE8B, NFKBIZ, ACTL8, MGAM, METTL1, B3GNT3, ICAM5, MAP1LC3B, C1QTNF3, ANLN, FLNC, HEBP2, TFAP2A, NHERF4, HSPA4L, DEDD2, SMIM1, GTF3A, ERRFI1, PPRC1, LMTK3, CARD14, MORC4, SLC18B1, HMGA1, PLCH1, SLC6A6, LDHA, KCNE5, SORL1, CDKL5, MAP3K12, ANKDD1A, CKAP2L, RGS16, HSP90AA1, MORN1, FLRT2, NDC80, PRR11, RTL9, ARMH1, DNAH2, CADM1, SLC8A2, ZFYVE28, ATP8A2, ORC1, MRC2, TWSG1, NGEF, EIF4EBP1, LOXL3, DPP4, EFNA1, RHPN1, ATG4A, CYGB, APLP2, LPIN2, NOXA1, ESPN, EFEMP1, SERPINA5, PROS1, EGFL7, MZF1, AMN, FXYD6, GLI1, JADE3, TTN, DHFR, STYK1, CCDC148, LIN7A, TMT1A, HYAL3, PLK1, PA2G4, CTSF, GFRA4, HMOX1, UBE2T, VGLL3, FHAD1, PLA2G7, FARSB, ZSWIM9, PBLD, ADAMTS15, EBF4, RAP1GAP2, ZIC5, BMF, SMARCD3, POM121C, NEIL3, SLC47A2, HAP1, PAQR8, DNAJC22, ZNF649, MPC1, INTS6L, NR2F1, C1QL4, RHOBTB1, MS4A8, KCNS3, TRIM2, ANK3, PI3, MYO3A, MMP14, RGS5, LPCAT3, GXYLT2, JAG2, KRT80, OPN1SW, ANGPT1, WDSUB1, KIFC1, TUBB6, LYAR, GCNT1, MREG, TCN2, PHF19, IZUMO4, SANBR, NPR3, CAD, WSCD2, CFAP61, MIS18A, LMNB1, EBF1, TRMT9B, ARHGAP28, TMEM272, CELF5, USPL1, C2CD4C, GATA2, AKIRIN2, UBA7, GRIN3B, FAM78A, RNF128, AGER, ITGA7, HAVCR1, ZCWPW1, NOL6, PARP10, GPBAR1, TPBG, ITGB3, CDC25A, GRN, GATM, LRP2, DLGAP5, RIBC1, PDE6B, DYNC1I1, FCER2, CLSTN3, MAN2A1, BRIX1, PTPRN2, HOMER2, MAP3K19, CIT, ITFG1, CYB5R1, RAVER2, TMEM266, LIPG, MRTO4, RYR2, CFAP52, TPTE2, PCCA, USP14, SPTB, GART, BMPR1B, CCDC39, RUNX1T1, RAN, VWA3A, STARD13, ERBB3, ERCC6L, VPS37B, ACSF2, INHBA, TESK2, GLB1L, MCC, NUDT13, ROPN1L, PLXNB1, BSN, ULBP3, SYT10, SLC44A1, H2AX, PLD1, SIPA1L3, CCDC191, OSCP1, ETNK2, SLC44A3, ACOT6, CCNA1, RAP1GDS1, TSPAN2, OTUD7A, SLC12A5, MTSS2, PDE4B, GUCY1B1, NR1H4, INSYN1, DOK6, DNAAF11, CTSB, TEX264, RNF148, PDGFC, MACROD2, SRM, ENGASE, RHOV, YDJC, RAPSN, CITED1, RAD51AP2, PABPC1, TRIB3, SCN5A, SLC22A12, STOX1, ZMYND10, ZNF837, CLDN4, E2F8, PPP1R15A, ACKR4, TK1, SRGAP1, STAP2, UNC119, CPD, PPFIA2, B4GALNT2, WDR19, CRACDL, ZNF32, ADGRV1, FANCD2, TTK, H4C16, DOT1L, SKA1, GINS2, DHRS3, ZNF608, IGFBP3, TSC22D3, KIF18B, SLC7A11, PRLR, EGFL8, CDR2L, KIF23, KITLG, SPATS2, THSD1, RND2, BBOF1, KIF4A, ANXA2, ACADSB, CACFD1, NEK11, FZD6, SPAG5, PLB1, LRRC4C, KCNK5, ADAMTS1, PTGES3, KIF22, LGALS7B, WNT9B, RASGRP2, EMP1, RSPH4A, PRPH, TMEM232, RRP12, C1QTNF9, JMJD7, KLHL32, C3, FNIP2, KIF6, TUBB4B, TSR1, RASGEF1B, CTSO, NOP16, CALCRL, KLHDC1, C1QTNF6, SPC24, CMTM1, THPO, CEBPD, LDB3, CHAMP1, ZNF467, HLF, SEZ6L2, LAMC2, HABP2, GRB7, SULT1C2, DNAH6, HTR1D, EPHA4, CYP3A5, SEC11C, MRO, ERMP1, ARHGAP4, CNGA4, AHRR, KCNK9, PCOLCE, ZNF709, SIAE, SGO2, MYC, ZNF354C, TNFAIP8, TAF1B, WEE1, ZBTB20, CFAP119, HOXC4, LRATD2, TBX15, GK, E2F1, IL6ST, ALPK1, PDGFRL, TULP3, ZNF771, C1S, NCAPG2, RTKN2, CRACR2A, RPIA, KLF15, SLC12A1, DACT3, PTPN13, SLC7A6, KIF18A, MAP1A, GADD45A, TKFC, BCO1, FSCN2, WDR62, LRRC46, TMEM138, FOXH1, TSNAXIP1, PELI2, FNDC4, CIB2, CCDC197, GPR37L1, TENT5C, COBLL1, IFRD1, BAG3, E2F7, CENPF, PACRG, ABCE1, GDF15, GAS2L3, KLF10, ADAM11, EPS8L1, GAS1, SPARC, SEC61G, CHCHD10, SAT2, CTNNA3, TMEM37, GLUL, RAVER1, GFOD1, CTU2, BMP1, PDZK1, CCT7, HYPK, LAT, JCHAIN, CHTF18, SEMA5A, CDKN1A, RP1, DKC1, GEN1, SLC16A2, CD40, MYO5C, SLITRK5, TPPP3, CCDC30, CDK1, CCDC183, KCNC3, SLC17A1, LRRC9, RSL1D1, POGLUT2, BCAT1, TOP2A, HSP90AB1, IKZF2, CDC20, FAM3C, PLEKHO1, DCTPP1, HNRNPH3, FAT4, ANXA3, ERFE, ITGA1, MXI1, KIF27, TNFSF15, LRRIQ1, PLPPR5, IL18, MARS2, IFT172, FYB2, RASD1, CCDC146, THEMIS, PIH1D2, CYP1B1, TNFRSF18, KCTD7

Column: EXCLI-25-150-s-002.xlsx-AB-Gene_Symbol; EXCLI-25-150-s-003.xlsx-venn_130genes-Gene_Symbol
Genes (86): ARHGAP31, PIGY, EREG, RAG1, CCDC180, DUSP1, SLC7A5, PLA2G4C, KLF4, VWF, UBE2L6, RIGI, ERAP2, VCAM1, RCAN1, IFIT3, LAMB3, RUNX2, HERC6, SLCO5A1, BST2, SERPINE1, OAS1, DYNLT2, PARP9, ARID5A, INHBE, MAP3K8, APOL2, TNFAIP3, DDX60, REC8, CMPK2, IFIT5, SLC15A2, PIWIL4, FUT1, ISG15, IFIT1, RSAD2, IFI44, STAT2, CCL2, FOSL1, SLC5A1, PRSS58, DUSP8, MMP13, GIMAP2, DUSP5, IFI44L, XAF1, IFIH1, ATF3, IFIT2, IL12A, SEMA7A, NGF, HBEGF, LST1, CXCR4, MC3R, DHX58, FOS, APOL4, JUN, DNAJC12, TNFRSF9, OAS3, ARL14, CXCL10, IL33R, PLAAT2, MMP1, IRF7, GEM, APOBEC3H, GADD45B, MMP17, MMP10, DUSP2, IFI27, ANKRD1, IFI6, SFT2D3, TXK

Column: EXCLI-25-150-s-004.xlsx-A-Gene_Symbol
Genes (99): BIRC3, IL33R, DUSP8, SAMD9, NEURL3, ZNFX1, NGF, RUNX2, NFKBID, SLC25A25, DUSP1, SLC7A5, BCL6, S1PR1, TMEM140, PSMB9, PYGM, RND1, TNFAIP6, GARIN4, ATF3, IFI16, ARHGAP31, SH2B3, SPTSSB, IFI35, SPTBN5, SP100, DDR2, FOSL1, EREG, MYL4, HBEGF, TMEM269, EIF2AK2, SLC6A9, SEMA7A, NOCT, SNURF, FAM43A, MMP10, JUN, DUSP4, CHAC1, PYURF, SYTL3, TNFAIP3, SAMD9L, PARP14, MFSD2A, CRELD2, GADD45B, FOS, SLCO5A1, MDGA1, DUSP2, HERPUD1, IRF9, UBQLNL, KLF4, MYRFL, IL12A, DTX3L, TAMALIN, HELZ2, CXCR4, ETS2, NFKBIA, NEDD9, ARL14, TRANK1, IRF1, RGS2, DDIT3, DLL4, TM4SF20, MMP13, TBX2, ANKRD1, GEM, TRAF1, PRSS58, NIM1K, BDKRB1, MMP1, DUSP5, STAC, SAMHD1, SERPINE1, DMGDH, RCAN1, MAMLD1, EGR1, ZNF488, FUT1, SLC15A2, PMAIP1, CSF1, PLAUR

Column: EXCLI-25-150-s-004.xlsx-B-Gene_Symbol
Genes (1037): PKD1L2, TSHZ1, TEX264, TMEM138, TMEM91, COL24A1, NME5, SLC25A42, MAP3K12, SAMD11, SUMF1, DOCK4, RGS5, LRRC75B, NR2F2, SPP1, ING4, CNTD1, VAV1, ZSWIM9, JAG2, SIX5, NXPH3, PXMP2, TNFSF15, UBL3, WARS2, GDF7, TCTN2, CIMAP3, ASAP3, TXNDC16, ZNF582, ZNF596, BATF2, BCAM, C1QTNF3, IZUMO4, HEXIM2, COL4A3, TSC22D3, SMO, TPPP3, BIRC7, PRSS35, GPR37L1, CCDC69, TTC21A, NUDT16, ABCC11, LRRC23, CADPS2, SPRY1, SECTM1, DCAF11, VCAN, NPFF, IL17D, ODAD3, SYT8, F11R, PCMTD1, IGSF23, SEMA6C, LRIG1, RHPN1, PDE8B, LPCAT3, TLR5, CCDC158, SCD5, ASGR1, SYCP2, KCNC3, LPCAT2, CCDC107, SEMA3F, CCDC74B, GLUL, GP2, ITFG1, LIPA, N4BP2L1, PLXNB2, KLC4, LRRIQ1, CELF5, MAF, SAT2, HYAL3, FNDC4, PPFIA2, FGFR3, RDH5, PHF7, SLC28A1, KBTBD11, SIGIRR, OTUD1, GAS1, CLMN, PPM1L, SIAE, RUFY3, MEGF10, GDPD3, SHROOM4, ICAM5, ALDH4A1, ZNF699, BLNK, YPEL2, GPBAR1, DRC3, TULP3, KITLG, TMEM101, ITGA7, ATP4A, AMY2A, FAM161B, CCDC159, SLC17A3, RUNDC3A, ZNF354C, HOGA1, SAMD15, POFUT4, CASKIN1, RNF128, CTSC, PAPLN, DZIP1, GPR161, HAGHL, LRRC75A, SYTL2, BBOF1, MGAT4A, RNF212, ANKMY1, CCDC78, ESRRG, LDHD, TMEM37, ANO5, TSC22D1, LGALS7B, CAPN3, SLC47A2, ITGB6, GPC6, QSOX1, CYP2R1, ALDH6A1, IL6ST, ACOT6, ALB, HESX1, ADD3, ANKRD22, LRATD2, STON2, HOXD4, PCSK4, NRG4, LPIN2, FRMD5, PTAFR, BCAS1, CASP10, SOS2, NOXA1, SLC10A2, CHRD, TTC39A, LMTK3, TPTE2, CEP126, CCSER1, FHAD1, ITGAV, DNAH6, CFAP206, CCDC148, NOVA1, NUDT6, AP5B1, PDE6B, SPATA17, ITM2B, ELF3, ANK3, RNF148, TTC16, LRG1, SLC29A3, SORCS3, TFDP2, CYBRD1, MAP3K19, EPHA7, CCDC24, PLA2G12A, BSCL2, LAMA1, LRRC9, TGFBR3, SPATS2, XRRA1, CCDC9B, SLC3A1, CCDC40, LGALS2, KCNJ16, DNM1, SMIM3, MAP3K1, TMT1A, RAP1GAP2, UNC80, RIN2, FRY, ITGAX, NUCB1, STUM, CERKL, PLAT, VEPH1, DYNLRB2, FAT4, MYBPC2, SLC44A3, MS4A8, CXXC5, OS9, PLCD4, AGER, MUC20, ARHGEF19, FA2H, CRACR2A, NR2F1, LEPROT, SERGEF, KCNK5, THBS4, C1S, KIF5C, SLITRK5, EVA1B, DSC2, SLCO2A1, GAL3ST1, FLRT2, EPB41L4A, EPHX2, TNFRSF19, PDZK1, SLC6A16, PTPN13, BMPR1B, PLXND1, PKD2, GDF1, TWSG1, A4GALT, CCDC13, SLC26A7, LOXL2, SEMA5A, SMIM10L2A, NKPD1, PYDC2, CALCOCO1, DNAAF4, NOL4, MCC, PCK1, JAK3, COBLL1, PURG, RASSF8, USH1C, SLC8A2, FOXH1, KAZN, FCER2, ZBTB46, INAFM1, FOLR1, LEMD1, ZNF514, COL4A2, PARD6G, SMIM1, FHL1, HNF1A, PDGFC, MYOM2, HSD17B1, SERPINA4, TRIM29, SLC16A2, PYROXD2, ZNF32, ESPN, VWA1, HMGN3, SSTR2, PLA2R1, CAMK2D, SIDT2, CTSF, KLF15, ECE1, STOM, UNC93B1, CD40, ACSS3, BCO1, KIF6, PCCA, CFAP52, HOXC5, TKFC, VWA5A, PGAP3, TCN2, ANXA4, KCND1, TET1, FBLIM1, CYS1, CADM1, F8, SMARCD3, CFB, IL15, BMP2, BBS12, COL9A3, STAC2, PLPP1, AXIN2, FSCN2, LRRC46, TBX15, CDH6, RETSAT, KLHDC1, TAP1, LRRC4C, KLC3, THPO, THEMIS, SCN9A, TNFRSF25, PAH, IRX3, ASDURF, ZCCHC12, ADAMTS15, TNFRSF18, MYO15B, INTS6L, SLC12A5, SORL1, DNAH2, CCDC181, SCRN2, PKDCC, KCTD16, CD83, DHFR2, ECHDC3, TFAP2A, RAB17, YPEL1, COL4A1, EPHA4, LGR4, HPN, EDIL3, EFHC1, STOX1, PARD6B, LMNTD2, FAM227B, SPHK2, LIPG, MRO, CLEC19A, PLCH1, CFAP91, MSANTD1, SLC25A34, RECK, SFTA2, ZBTB20, APOE, PLPPR5, KIFC2, GRB14, JAG1, DNAI7, SLC44A1, ACSM3, NUDT13, ITGA1, DNAJB13, BMF, PRLR, ERICH2, ACADSB, MTERF2, SLC44A5, CILP2, EPDR1, CYGB, SNAI3, FZD4, RORA, KAZALD1, LRRC56, OLFML2B, PIP5KL1, PMEL, ARHGAP28, NT5M, TTYH2, ERICH6, CTNNA3, TLL1, RNASE10, KNDC1, TMEM200B, MYOZ1, ABCC6, IL33, CTSB, CFAP70, CCDC38, CD99L2, TPM2, HDAC11, MRC2, CADM2, ACSM2B, MMP14, ZNF223, CELSR2, MAP3K6, DRC1, GPR146, AP3M2, GSDMD, CLEC11A, GRAMD1B, GRIN3B, VILL, LOXL3, UBA7, CYSLTR2, UNC119, TENM1, ZNF391, NT5C1A, SFT2D3, LIPT2, PCF11, TSPAN1, CCDC183, PDE7B, GFRA4, SLC2A11, APLP2, ZNF428, KLHL24, SLC18B1, RASSF9, SPOCK1, MRS2, C1R, THBS3, NFKBIZ, WDR31, TMEM117, LRRC10B, RERG, SHF, EBF1, ZNF524, RASL11A, ERAP1, LRRC74B, FAM240B, MGAM, GATM, SPATS2L, PRUNE2, NHERF4, TMEM121, RNF170, ENKUR, ARHGAP4, LAMB4, KIF12, HFE, ADGRF1, AMN, KLRG2, SOCS3, ALDH1A2, EFNB2, VPS37D, MMP7, PTCHD1, CRY2, FIBCD1, GK, ADGRF5, CYP1B1, SLC6A12, TMEM72, PLA2G7, TCEA2, SERPINA5, B4GALNT2, TMEM232, C1QTNF9, ANGPT1, WNT9B, ITGB8, SLC7A7, CCDC191, NGEF, TMEM207, DPP4, CEBPD, OTUD7A, TPBG, SMPD3, ARHGEF16, ACYP2, MCTP1, MDH1B, ATP6AP2, FAM3C, PRR5L, CAPN12, RHOV, PDZK1IP1, DPYD, ERMP1, SPEF1, NEURL2, FSTL5, WNT3, KCNN1, LRP2, SMTNL2, NRTN, SPNS3, TMEM272, MAK, CTSO, CRB2, STAB2, PAPPA2, DLG4, ROPN1L, CDH16, SEMA3B, HSD17B14, NRP1, GNRH1, ADAM11, GAB3, CFAP65, MINDY1, TSPAN33, CFAP119, ABAT, MXI1, RIPK4, ZNF235, RASEF, PPP1R1A, ALDH2, FYB2, KLHDC9, ROBO1, TEX9, IQCK, SPATA1, KCND2, CNGA4, TIMP2, DTX4, SOX6, CREBRF, TNFRSF14, DHRS3, SLC67A1, MST1, CCDC146, NR4A2, STARD10, RASSF4, TESK2, NDRG1, AP4M1, GPIHBP1, ITPKB, TRIM2, TRIB2, DOK4, SLC2A12, IL7, ROBO2, EFCAB6, DNAAF11, LRRTM2, SFRP4, RTBDN, FZD2, KCNH3, PRDX2, DPEP1, MTUS2, CRISPLD2, PTGIS, RASL10A, HAP1, HOXA4, LRRC7, AHRR, PDGFRL, ETNK2, PCOLCE, TRABD2B, CACNA1H, TCF24, SENP8, C5, TEF, RALGPS1, IFT140, FGF7, PTH1R, MAGEA11, VAV3, KCNMB2, VEGFC, DZANK1, UNC13D, SH3YL1, SLC22A11, PIK3IP1, PRPS2, PLPP3, ADAMTS13, DCDC2, RND2, ERBB3, ALPK1, CACFD1, GPNMB, FAM78A, TMEM145, PROB1, ZNF771, MAP4K1, FCHO1, PIGN, MYO5C, IQCH, FAM171A2, CCDC30, KCNK9, SLC17A1, CCDC7, MAP2K6, CYB5R1, OGDHL, ASMTL, MAP1A, FOXJ1, COL4A5, FABP3, NPY1R, NTN4, STARD8, ZNF709, TCP11L2, PTGES3L, TEX14, GPR15, KANSL1L, CALR3, AZGP1, ADGRB2, LIPC, CCDC85A, RNASET2, DOK6, CCDC39, PCARE, DACT3, GRIP1, JADE3, ACSM5, TMC6, ARHGEF33, UPK1B, LLGL2, EPHB3, FXYD6, BAIAP3, TMEM59, LRRK2, SLC2A13, IKZF2, ZNF467, GRB7, MFAP3L, CA11, MKRN2OS, CADM4, CARD14, SPTLC3, SYT10, TPRN, PCP2, PIH1D2, CFD, VWA5B2, ZC3H12B, SPATA6, ANXA9, ZNF385B, RSAD1, TRPM3, EXOC3L4, EPHX1, RNF150, ENOSF1, AK7, DEFB1, ENPP5, RIBC1, DRC2, OTOF, AEBP1, ZMYND10, ARSB, CNNM2, GRN, KLHL32, CYP4F11, CFAP43, SLC17A2, SPEF2, EGFL8, KCNS3, MYO3A, ALPL, IFT70A, C2CD4C, PACRG, ZNF345, MREG, AGAP2, MISP3, TMEM92, SULT1E1, HEXB, HLF, FBXO15, SPATA7, AK9, ZNRF3, RIMS4, PLIN4, CITED1, GPLD1, RSPH9, GYG2, TCTN1, ARHGAP27, MPC1, HECW1, WDR93, VWA3A, NEK11, NLGN1, NIPSNAP1, EFNA1, FAM187A, PDE1B, GLB1L, TMEM116, LIN7A, RASGRP2, HCLS1, MZF1, TNFAIP8, TLCD4, BEND5, TMEM266, MCCC1, TNNI2, ZNF75D, ACOT11, ERBB4, HSD11B1L, HSD17B11, EFEMP1, GLS2, JCHAIN, SPOCK3, CFAP69, B3GNT3, ZNF436, RHOBTB1, EGFL7, CALCRL, OPN1SW, TMEM86A, ANGPTL8, PLD1, RPS6KA6, MYL3, TMED6, CASR, PWWP3B, PTPRN2, INSYN1, CIB2, SLC22A12, FANK1, RYR2, IQUB, INKA2, YPEL3, CFAP61, PCYOX1, TMEM130, EPB41L4B, MORN5, ARMH1, KIF27, DNAAF6, CPD, NR2F6, CLSTN3, HRCT1, ZSCAN31, PABPC5, RAVER2, ZPLD1, CDKL5, AGT, RSPH4A, EPS8L1, TESMIN, NLRC5, TMIGD1, PKHD1, TJP3, CMTM8, KCTD7, NPNT, HABP2, GLI1, ZNF608, IFT172, CFI, WDR19, BTBD2, CDH26, BST1, FRAT1, SLC6A6, FKBP9, CFAP54, PBLD, GALNT17, DEPTOR, ZFYVE28, DACH1, PARP10, PAQR8, LAMB2, NAT8, ACSF2, MATN1, PROS1, C1QTNF6, SLC25A27, CRACDL, SPTB, CDS1, SLC34A1, ANO3, RNF133, TMEM220, TMEM151B, TPMT, ASAH1, STPG1, STAP2, ACKR4, EMID1, TFPI, EBF4, PELI2, DHDH, ADAMTS1, SHBG, SPNS2, C1QL4, SPAG8, NPR3, MORN1, GUCY1B1, POGLUT2, SHANK2, CD52, EFNB1, MIOX, PATJ, STAT1, CHRNB2, CA2, TMEM234, ELAPOR2, THRB, TMEM191C, DLEC1, GALM, CALML4, TM7SF2, WDSUB1, CARD9, CD82, ANKS1B, LTBP1, PDGFD, ZNF444, ZFP14, DDC, DNAJC22, MAN2A1, SLFNL1, EXD3, LMO7, RIPOR3, LDB3, C3, CNPY4, SEZ6L2, ACAT1, PXK, PLXNB1, MAPK13, COL8A1, JADE2, XKR4, ACOX2, ZSCAN30, ACP5, BMP4, REP15, ITIH5, SCPEP1, ZNF571, ZNF649, PAIP2B, USP43, METTL9, DNAAF19, PDE1A, COL18A1, CLDN2, ADAMTS9, FZD6, COL4A4, C1RL, VLDLR, TENM3, NR1H4, WSCD2, CASTOR1, FBXO2, ABCA5, PARD3B, PLXDC2, CCDC160, KRT3, NOXO1, PPP1R42, ZNF837, SUSD5, ITGB2, DNAH7, SLC25A30, MEAK7, KIF21A, RDH10, CHRM4, LAMB1, SPARC, HOXC4, PAQR7, HOXD3, OPLAH, TSNAXIP1, KIZ, NATD1, RAPSN, FXYD2, OSCP1, PPP1R3E, LTK, ASPHD1, PSD, NKX3-2, SESTD1, PRAP1, GNS, BMP1, RAB26, RGS16, EPCAM, GXYLT2

Column: EXCLI-25-150-s-004.xlsx-AB-Gene_Symbol
Genes (48): IFIH1, RAG1, LST1, MMP17, APOL4, IFIT1, DHX58, UBE2L6, ERAP2, CCL2, TNFRSF9, CXCL10, IFIT2, IFIT5, MC3R, RIGI, OAS1, ISG15, DNAJC12, STAT2, BST2, APOBEC3H, RSAD2, PARP9, XAF1, GIMAP2, APOL2, CCDC180, TXK, ARID5A, IFIT3, HERC6, REC8, PLAAT2, DDX60, LAMB3, PIWIL4, IFI44L, IFI6, INHBE, IFI27, IFI44, MAP3K8, IRF7, PLA2G4C, OAS3, VCAM1, CMPK2

Column: EXCLI-25-150-s-005.xlsx-B-Gene_Symbol
Genes (685): PPP1R15A, RASGEF1B, LIPH, ERCC6L, MYCN, MCM7, SEMA7A, RAD51AP1, DEDD2, PLEKHO1, RPIA, AREG, RAPH1, CMTM1, USPL1, DEPDC1B, CCN5, METTL26, TOMM5, MYBL2, LRRC31, STIP1, SGO1, ALKAL1, CENPI, MAB21L3, COL15A1, CDC20, PPA1, NMRK1, ME1, DUSP5, MYBL1, CTU2, KRT28, NRP2, DOT1L, FUBP1, NUF2, RUNX1, UBE2C, MAB21L4, ANXA1, FOS, NUSAP1, KIFC1, POLR3K, DLGAP5, CCDC18, OTOP2, KIF2C, WDHD1, SMC4, EPHA2, LAMC2, HNRNPH3, CDT1, DEPP1, BRIX1, DCTPP1, TRMT61A, DIAPH3, ATG4A, GCNT1, UBASH3B, IL18, DDIAS, ENGASE, HCFC1, RTL9, DOCK2, FMN1, NOC4L, H2AC17, KNSTRN, MAP2K3, MET, SF3B4, RGCC, JMJD7, HAVCR2, RASSF2, H2AX, EHD4, HELLS, TOP2A, STK17B, CENPN, CDC42BPG, NKRF, PBK, LRATD1, MMP1, RRP12, PFDN2, PRC1, PIMREG, ACTL8, KNL1, ADAM23, SLC12A1, KIF23, KIF14, THBS1, DDX21, GFOD1, HSPA4L, CHAF1A, METTL1, MEFV, SRGAP1, LCN2, SKA1, SHCBP1, TRIM58, NEIL3, PTPRH, CLSPN, CDC25A, H1-1, AKIRIN2, RELT, NFIX, TUBB6, PRPH, SERPINE2, HPCAL4, CDKN2D, HHLA2, AURKA, PABPC1, ESCO2, UPP1, MKI67, PDE4B, SF3A2, FOXD1, MDC1, SGO2, PODXL, PHLDA1, IFRD1, SEMA3A, HSPB1, H1-3, PRR12, PLK1, CD44, CCND1, HAVCR1, VARS1, SKA3, CHCHD10, KIAA0408, PAK1IP1, S100A2, TMEM40, DUSP14, HUS1, TACC3, UHRF1, TSR1, TSPAN2, DNAJA1, SEC11C, CDR2L, GNGT2, TPX2, URB2, RACGAP1, ULBP3, MRPL12, ZIC5, RCAN1, CDCA8, ARHGEF39, PRRC2A, PTTG1, STARD13, SYBU, IL33R, DLG2, PUSL1, OIP5, SIGLEC15, HYPK, CKAP2, PRR11, LCT, HSP90AB1, DNAJB1, CORO1C, CXCR4, CTSL, YDJC, UAP1, FARSB, BEGAIN, ORC1, NCLN, HBQ1, ESPL1, SIPA1L3, LRR1, VGF, SLC15A2, PFAS, ANKRD1, SLC23A2, ZWILCH, PADI1, EBF3, TAGLN, SEC61G, EAF2, CCDC81, PANX2, ALOXE3, PEA15, AURKB, RAD51AP2, CCNA1, RUNX1T1, RAD54B, CHORDC1, LAT, TLE6, DNHD1, FER1L6, CDKN3, ABCE1, TICRR, ABCC1, SGK1, PIF1, HTR1D, NDC80, CREB5, ERRFI1, HSPA8, COL9A1, THSD1, CCNB1, ELL2, MAP1B, USP36, FLNC, RUMY1, GEM, DAZAP1, TRPM6, ZNF292, PPP2R1B, KIF22, GRWD1, NLN, LAT2, PI3, CPA4, MARS2, CCNA2, NUCLEOLIN, LPAR5, WDR4, SLC7A11, HPS5, ERFE, RAN, ALPK3, TIPIN, BUB1, GNL2, SORD, CDCA2, INPP1, MELK, TACC1, FOXO1, INHBA, PAX9, MTCL2, PLAC8L1, PLIN2, HS3ST3A1, LHFPL5, CENPE, NKAIN1, NAT10, ZFAND4, PDE2A, NR4A1, SLC7A5, RFC4, DBF4, MTSS2, DLC1, DHFR, FOSL1, CEP55, DUSP2, PYGL, VPS37B, ECM1, RITA1, SVEP1, PPP1R36, KIF18B, USP14, TANC2, DUSP1, IMPDH1, CMSS1, MDH2, TUBB4A, TK1, RDM1, SANBR, WEE1, ZNRD2, FAM216A, RPL22L1, BAG1, POLQ, CCT7, DHX37, RBM11, TBC1D30, ARL14, SPRY4, PPP2R3B, UCK2, PPIF, PHACTR1, MPHOSPH6, CDC45, KLF5, RAD51C, CHTF18, DRP2, PTGES3, PPARG, GPR155, NGF, NCAPG, MMP13, BHLHA15, GTPBP4, HEY1, ANKDD1A, MRTO4, STYK1, SCN5A, DEPDC1, SLCO5A1, BRINP1, CDC42EP1, CSTF2, NUFIP1, GDF15, P4HA2, SLC17A9, BIRC5, PPRC1, GINS2, RRP9, NUDC, ARHGAP31, RIOK1, DPF1, PDSS1, HSPA4, NOP16, CCN1, EREG, STK17A, CSGALNACT1, DUSP8, HOMER2, CDCA5, CDC6, NCAPG2, ABCG2, FUT1, KIF20A, TRIB3, KIF11, PA2G4, ATP8A2, MORC4, UBE2T, NECAB1, SRM, HSP90AA1, FTH1, PLB1, H2BC17, NUMBL, CLDN4, RAP1GDS1, MYOF, PID1, FOXN4, PKMYT1, SPC25, LMNB1, WDR62, CCNB2, MCM4, GADD45B, NEDD4, E2F1, LDHA, MYC, TUBG2, FABP4, BOLA3, HES4, GRIN2B, TOMM40, MYLK, IGFBP3, NAV3, ALKBH8, DTL, NOL6, MMP10, DDX39A, CIT, CMYA5, GPRIN1, GADD45A, HECW2, CENPW, POC1A, NCAPH, BUB1B, NCAPD2, XRCC2, RANGAP1, H2AC16, DYNC1I1, JUN, EMP1, SNTN, E2F8, ARHGDIA, MYOM3, HSPD1, HIP1, GATA2, NEB, MLLT11, E2F7, SLC22A4, MYO16, HMBS, MAPRE3, EID3, KIF18A, S100A5, PAQR3, CDK1, BCAT1, CENPH, MGLL, TAF1B, RNF151, HES7, JAKMIP1, GARS1, SLC37A2, KIF4A, GPATCH4, SLC2A3, RPF2, BMP6, DKC1, UCHL3, HPRT1, LRRC15, SPAG5, IL12A, RECQL4, MND1, CHAMP1, BSN, F2RL2, KLF10, SLC7A6, CYP3A5, LSMEM1, CENPL, ITGA8, RAB9B, MCM10, CAD, SLC20A1, FNIP2, GPRC5A, PCLAF, CDCA7, NOLC1, ATP5MC1, GTF3A, CLIC5, CCT4, UBE2S, RAVER1, SERPINE1, HEBP2, PUS1, GTSE1, ADGRB3, FABP5, POLR1G, DMRT1, MAD2L1, SLC13A3, TUBB4B, RFX1, CDKN1A, NOC3L, PTRH2, MACROD2, FANCB, ITGB3, ANLN, FKBP5, H2BC26, EIF4EBP1, TCP1, PDE12, TSPAN8, PRKAG2, ADM, SCN3B, WFDC3, SRPX2, RGS20, POLA2, SPC24, CDCA3, MYBBP1A, NUDT15, NAT16, NOP2, RSL1D1, NUP160, LZTS1, CTPS1, HIRIP3, GAS2L3, BOLA2B, BYSL, GFPT2, SLC19A1, MAK16, GABBR2, ASPM, B3GALT4, ATAD3A, NOP58, ZCWPW1, ZNF593, LRRC59, ADGRV1, LYAR, ATP8B1, CENPA, WNK4, IL11, HMGA1, HES2, RGS9, LGI2, FOXM1, ASF1B, RUNX2, TTK, HIVEP3, KBTBD8, NUP205, PLEKHG6, KPNA2, TUBA1C, OTUB2, DNMT1, MAP1LC3B, DCLK2, ANXA2, EIF5A, AHSA1, CCN2, AP1M2, MME, TEDC2, GEMIN6, CPN2, NAA15, DPH2, IFRD2, VGLL3, USB1, KRT80, KIF3C, SLC16A6, TRIP13, TRMT9B, JPH1, KDM6B, BCL9L, HBEGF, PRSS58, ZNF367, EIF5B, GEN1, GP5, TCOF1, RRP1B, HSPH1, BAG3, TNFAIP3, CENPM, SLIT1, TAF1D, TTN, ACTN1, RASD1, BCL9, PHF19, ALYREF, GART, RRS1, ACTB, TENT5C, DPYSL3, TXNDC17, PALM2AKAP2, CENPU, HAUS7, CCDC197, FKBP4, SYT1, CKAP2L, MIS18A, SRXN1, CKLF, PLK2, MOB4, ATF3, TFAP2C, GAR1, LPAR1, PRDX1, H4C16, PLEKHG7, HASPIN, ZFAND2A, TUBB, HMOX1, PTGFR, ARC, ADRB2, PPID, EXO1, SLC25A15, RAD51, RP1, KCNE5, ANXA3, SACK1D, KLF4, RAD23A, FAM124A, TGFBI, WSB2, LACTB, ABL2, SULT1C2, POM121C, CLSTN2, CENPF, RTKN2, PCOLCE2, FANCD2
